Paper: PMC8096036
Source: Rummagene, which extracts columns of genes from supplementary tables. Genes are given as human symbols even where the study used another organism, and not in the table's order.

Column: pgen.1009525.s008.docx-0-Exposure; pgen.1009525.s006.docx-0-Exposure; pgen.1009525.s004.docx-0-Exposure
Caption: **S7**  Assessing directional pleiotropy through MR Egger intercept for primary analysis.Abbreviations: UVMR, univariable Mendelian randomization; SE, standard error; P, p-value.(DOCX)  Click here for additional data file
Genes (5): CETP, HMGCR, LDLR, NPC1L1, PCSK9
